Source: Rummagene, which extracts columns of genes from supplementary tables. Genes are given as human symbols even where the study used another organism, and not in the table's order.

Genes (186): ACAD11, ACLY, ACOT8, AHNAK, ALDOA, ANXA2, ATF7, BAG2, C1QBP, C1orf116, CAD, CCT2, CCT3, CCT4, CCT5, CCT7, CLTC, CNP, CTNND1, CUL1, CUL2, CUL3, DDB1, DDX3X, DDX5, DDX6, DNAJA2, DNAJC7, DOCK7, DSP, DYNC1H1, DYNLL1, ECT2, EEF1A1, EEF1G, EIF3A, EIF3B, EIF4A1, EIF5A, ELP1, FHL2, FLII, FLNA, FLNB, FN3KRP, FOSL1, FTSJ1, GAPDH, GEMIN4, GID8, GIPC1, GNB1L, GOPC, GRB2, HDX, HNRNPA1, HNRNPF, HNRNPK, HSP90AA1, HSP90AB1, HSPA1B, HSPA2, HSPA5, HSPA8, HSPBP1, HSPH1, HUWE1, IDE, IQGAP1, IRF6, ITCH, ITGB4, JUNB, KATNA1, KCTD12, KEAP1, KIFC1, KPNA2, KRT14, KRT17, KRT18, KRT5, KRT6A, KRT8, KRT80, LANCL2, MARK1, MARK3, MAT2A, MKLN1, MRPS16, MTCL2, MTHFD1, MYCBP2, MYH9, MYL6, NAGK, NCAPD3, NEDD8, NLRP2, NUCLEOLIN, OBSL1, PABPC1, PCMT1, PFN1, PHGDH, PKM, PKP3, PLEKHA5, PLEKHA7, PPIA, PPP1CA, PPP2R1A, PRDX1, PRDX5, PRDX6, PRPF19, PSMA2, PSMA3, PSMB4, PSMC2, PSMC4, PSMC5, PSMC6, PSMD1, PSMD11, PSMD12, PSMD13, PSMD2, PSMD4, RANBP10, RANBP9, RBM12, RNH1, RPL11, RPL12, RPL38, RPL5, RPLP2, RPS11, RPS12, RPS15A, RPS2, RPS25, RPS28, RPS3, RPS5, RPUSD2, RTCB, RUVBL2, S100A10, SACK1H, SEC13, SEC16A, SERPINB2, SERPINB6, SFN, SH3BP4, SKP1, SPTLC1, SQSTM1, SYNCRIP, TBC1D2, TCP1, TK1, TUBB, TUBGCP2, TXN, UBA52, UBR4, UGGT1, USP7, USP9X, UTRN, VPS11, VPS35, VPS39, WDR26, WRNIP1, XPO1, YWHAE, YWHAG, YWHAH, YWHAQ, YWHAZ, ZC3H12C
Column: 41598_2025_18468_MOESM1_ESM.xlsx-Table_S3-Supplementary_Table_S3_List_of_differentially_expressed_proteins_enriched_in_3xFLAG-MCPIP3_immunoprecipitates_FC_2_0_p_adj_0_05

Genes (6): CCNA2, CCNB1, EEF2, KRT10, KRT14, ZC3H12C
Column: 41598_2025_18468_MOESM2_ESM.docx-0-Gene

Paper: PMC12475053
